Paper: PMC4879729
Gene lists read by software from the paper's tables and supplementary files (Rummagene). Names were converted to human gene symbols, whatever the organism studied; row order is not kept.

Column: 12974_2016_Article_588.nxml--Unnamed_0
Genes (14): CXCL5, IL18, KITLG, IL10, ICAM1, IL4, BDNF, MMP9, TF, CCL2, TPO, IL6, TNF, MMP3
